Paper: PMC10094766
Source: Rummagene, which extracts columns of genes from supplementary tables. Genes are given as human symbols even where the study used another organism, and not in the table's order.

Column: ijms-24-06611.nxml--ENSEMBL_Gene_id
Caption: for both distal and proximal sites relaxed to <0.1. These genes are presented in **Table 2**  Genes affected by alternative polyadenylation in osteoarthritic chondrocytes with corrected p-values for distal and proximal sites set to <0.1KMT2AZBED5TMOD1USP25NEAT1ERCC2LAYNSMAD5ASB6POU6F1SLC25A37PREPLOSMRRAD50ZNF589PHTF2ATOH8NT5EANOS1AEBP2
Genes (19): ASB6, ERCC2, ATOH8, PREPL, ZBED5, USP25, AEBP2, POU6F1, RAD50, ZNF589, SMAD5, OSMR, PHTF2, ANOS1, TMOD1, KMT2A, SLC25A37, NT5E, LAYN
